Source: Rummagene, which extracts columns of genes from supplementary tables. Genes are given as human symbols even where the study used another organism, and not in the table's order.

Genes (222): TOX, CPTP, ACOX3, EPN1, TLCD3B, ACTG1, OGFR, SPINDOC, TMEM240, RAB11B, NXPH3, WIPF3, PRPF31, TMEM132A, LRRC75A, LRWD1, FAM110A, TRIM3, LRRC24, ALKBH4, IMPDH1, MAP1S, POU3F1, TRIM11, BCL11B, GPR161, SURF6, TRAPPC14, RNF166, WDR77, TMEM115, GRIK5, ZMIZ2, ATAD3A, BORCS6, GRAMD1A, SGTA, PGS1, ITGA3, B3GALT6, DGAT1, NXPH4, LZTS1, DOLPP1, NYAP1, ULBP2, NADK, FTSJ1, HMGA1, ZNF517, TKT, CTU1, DLK2, EIF2B5, RNF10, ARMC5, MED25, SLC29A4, MAD1L1, POR, NOL4L, TOMM40, NPB, NOC2L, IRF2BP1, FBRSL1, ARMC7, FBRS, BLOC1S3, SLC66A1, ZNF213, FRS3, G6PD, GDPD5, TMOD1, PRPSAP1, GFOD2, ACTB, LYPLA2, FAM20C, CBX4, NRBP1, U2AF2, CAPN1, SCMH1, GRWD1, CBLN1, DCAKD, KRT31, TBC1D10B, MIEF2, PNPLA3, C17orf100, DVL3, EGLN2, RABEP2, ABCB8, RRP1, OSBPL5, FOXG1, UBAP2, LMTK3, E4F1, CARM1, ERCC3, SND1, TBCD, MBTPS1, SRSF8, GGA1, ZNF653, DAPK3, ZNF784, NUDT19, CTBP1, TTLL12, CHST10, ZNF747, FBXL19, PGAP6, VPS33B, HES7, SNX15, EFNA3, HINFP, HIRA, EPS15L1, RNF19B, CELF3, TSPAN14, ZNF628, NRXN2, TMEM81, ZNF74, GMPPB, MGAT4B, FGD1, TUSC1, TMEM229B, ARMC6, RANBP3, MED16, TMEM198, PABPC4, SCAF1, MRM2, JMJD7, MAST1, WDR24, SLC43A2, SPNS1, RARA, ZNF668, INTS5, NAIF1, OPCML, STK40, ST3GAL2, FRAT1, DTX3, KLHL22, RABL2B, SLN, KCTD13, NPRL3, PML, RNPS1, LRRC47, CORO7, LRRC4B, CAPN10, ZNF777, TRIB3, GPR85, FGF18, SSTR2, ZNF513, HPS6, SRSF2, SH3BP5L, STRADA, CHTF8, SMYD5, RGS12, DHX30, LRRC59, CACTIN, FRAT2, ZNF579, RASGEF1C, PSMD3, BOP1, PAOX, ZBTB45, B4GALT3, PIGQ, NOB1, DDX54, SFT2D3, LRRC41, BBC3, CXXC1, INTS11, CACNA1H, VMA22, SLC52A2, RASL11B, TEDC2, NELFB, VARS1, XAB2, PODXL2, PYGB, TLNRD1, NHSL3, FAM171A2, TELO2, ABHD17C, ZNF775, TUBGCP2, SIGMAR1, LRFN3
Column: 12031_2015_641_MOESM9_ESM.xls-Sheet1-Module16

Genes (219): INTS11, FRAT2, PIGQ, CHTF8, CXXC1, TRIM11, LRFN3, NHSL3, G6PD, ITGA3, BBC3, GRIK5, HMGA1, SRSF2, STIP1, SLC52A2, FGD1, KRT31, PRPF31, VPS33B, LRRC47, DTX3, MAST1, DVL3, NYAP1, VMA22, WIPF3, FBRS, JMJD7, CBX4, E4F1, MAD1L1, RABEP2, MED16, PRR36, EPS15L1, VARS1, PYGB, SURF6, ARMC6, BCL11B, TRAPPC14, LRRC4B, PGAP6, CACTIN, ARMC7, ACTB, ZNF653, PRPSAP1, CHST10, ULBP2, HES7, B3GALT6, SND1, CAPN10, TMEM229B, RNF10, ACOX3, MIEF2, RASL11B, NTM, MAP1S, CTBP1, GRAMD1A, POU3F1, TRIM3, SLC43A2, DLK2, RABL2B, RARA, CORO7-PAM16, RNPS1, PSMD3, TOX, FOXG1, ZNF628, TMEM81, ACTG1, ALKBH4, MGAT4B, IMPDH1, NUDT19, CAPN1, NOC2L, MED25, PNPLA3, TMEM198, KLHL22, WDR77, FAM171A2, RASGEF1C, LZTS1, KCTD13, TUSC1, SGTA, TELO2, LRRC75A, LMTK3, MARCHF9, OSBPL5, GRWD1, TTLL12, GFOD2, HINFP, RNF166, TMEM115, NOL4L, ZNF775, ZNF579, RNF19B, NPB, FAM110A, TLNRD1, MRM2, TBCD, CBLN1, PGS1, RRP1, FBXL19, BLOC1S3, DAPK3, FBRSL1, FAM20C, DGAT1, HPS6, NPRL3, SLC66A1, SLC29A4, STK40, CACNA1H, LRWD1, NELFB, TOMM40, ATAD3A, GPR161, ZNF213, UBAP2, TMEM132A, TEDC2, ZMIZ2, TMOD1, DCAKD, BORCS6, RAB11B, FTSJ1, LYPLA2, EIF2B5, SIGMAR1, EPN1, NRXN2, DOLPP1, SNX15, SPINDOC, ZNF74, NOB1, XAB2, CARM1, MBTPS1, PODXL2, FRAT1, EFNA3, TRIB3, INTS5, ZNF668, SCAF1, ST3GAL2, HIRA, LRRC41, OGFR, NADK, FGF18, PML, SMYD5, ZNF747, IRF2BP1, NXPH4, RGS12, RANBP3, CELF3, ARMC5, GDPD5, GPR85, ZNF517, GGA1, TSPAN14, GMPPB, TUBGCP2, TMEM240, TLCD3B, FRS3, U2AF2, DDX54, ZNF777, PAOX, NXPH3, NRBP1, SH3BP5L, DHX30, SCMH1, ABHD17C, TBC1D10B, SPNS1, ZNF784, POR, SFT2D3, TKT, WDR24, SSTR2, PABPC4, ZNF513, SLN, ABCB8, NAIF1, ZBTB45, B4GALT3, CPTP, CTU1, LRRC59, ERCC3
Column: 12031_2015_641_MOESM9_ESM.xls-Sheet1-Unnamed_32

Genes (1338): C2CD5, EHBP1, RBM26, PIK3R3, GRIP2, TUBB3, DCTN4, SMG7, ARL4C, EXOC2, NIPSNAP1, GPR153, KLHL36, SPECC1L, MED13, QRICH1, SIN3A, RAB2B, ZBTB26, ISOC1, IPO9, YTHDF2, SOCS7, NDC1, TRIP13, DPF1, TET3, GRIN2B, CORO1C, PAPPA2, SP8, ALS2, FRMD4A, FASN, TOPBP1, RESF1, SEC24A, PIK3CD, WDCP, SULF1, CAMSAP1, CNOT1, SMPD3, SF3B3, TRIM58, FOXP1, MEF2C, DUSP4, LSM11, WNT9A, MATCAP1, ZRANB1, SLC67A2, CDH2, ACACA, PCSK9, TGFBR1, ZSWIM4, TET2, SEMA3E, PWWP2A, FGF13, GTF2I, TPP2, ZNF638, NCOA1, MED26, TRPC4, MAP3K4, ASXL1, WDHD1, UNC79, EIF4ENIF1, STX7, APC2, ZNF280D, PEX13, IPMK, GPR21, ZBTB39, NSD1, PDIK1L, MAML3, LIN7C, RNGTT, COPG2, AUTS2, CNOT6, TRIB2, TRIO, TMEM74, CTNND1, TMEM213, MMP24, SLC41A2, BHLHA15, NRF1, SEC31A, SP3, XPO1, PCDH19, ZNF281, SCNN1G, ZNF641, STMN4, TMEM108, HSDL1, PJA1, HTR1A, GPAT4, RUFY3, ZDHHC13, DPYSL4, RUNX1T1, MATCAP2, SF3A3, KCNK2, KDM2A, ATAT1, SEC24B, RUFY2, SPIRE1, RTL6, LRCH2, TACC2, PAN3, FAM222B, SYNRG, ZNF778, BIVM, ZNF436, TTYH3, RRM1, ARL15, ZDHHC15, UBXN2B, KLHL7, RUNDC3B, TUG1, NFX1, KBTBD7, PIP4K2B, SAMD5, FCHO2, GBF1, CRNKL1, SLC39A6, CAMSAP3, DROSHA, KLF8, KIF3B, KLF6, PYGO2, USP47, NKAIN1, CSNK2A2, GTF3C1, GNE, CTTNBP2, NALF2, WDR26, CEP97, EPC1, LPCAT1, RSPRY1, SLC35C1, KIAA0753, TDP1, GLRA2, POLR2D, AFF2, GPRIN2, PTCH2, ACLY, EPCAM, ZNF714, ZNF791, MED24, ZNF704, MORC3, ZNF749, SMARCC2, JAKMIP2, YEATS2, ZNF786, AHDC1, NAV2, XKR4, SNX4, FASTKD5, TIAM2, ZNF75D, RAB3D, RNF34, STMN2, MED1, ILF3, DCP1A, KLF7, CTR9, SOBP, ZKSCAN2, ZNF33B, ZNF507, UBAP2L, MTNAP1, DACT1, UBE2J1, TNPO2, NUDT11, KCTD7, KDM2B, GGA3, RNF214, ZNF623, USP10, PELI1, CHD1, FLVCR1, FUCA1, ZNF689, RNF185, RPRM, TSHZ3, ZNF148, CCDC117, ZBTB2, KIDINS220, TLE4, LSG1, UBE3A, RCAN3, GATAD2B, SETBP1, INA, SRC, AKAP9, SRSF1, ZNF512B, NCOA5, ABRAXAS2, MSL1, ZNF473, RSPO3, USP24, FAM110B, ATP11C, RAB35, ELP1, AMMECR1L, NUDT10, HCFC1, DOK4, RNF152, ZFP28, SMARCA1, HLTF, GNB1, ZNF142, CCND2, MLLT3, SENP7, DNAJC18, BCL9L, MAGEF1, CSNK1A1, HCN4, EPRS1, GTPBP3, GNAL, PAPSS1, POLR2B, ZMYM3, PLPP6, HEATR1, CSGALNACT2, ZNF512, BCOR, DICER1, FSCN1, ZFP30, PPP4R3B, MTF2, DIP2C, AGPS, PCDHA2, WNK3, KANSL3, PDE4D, VGLL4, SMAD4, NOVA2, GPR173, SPIRE2, EDC4, LSM14B, NOL9, ACBD3, FBXW2, IKZF4, MPP3, SEZ6, SETD1B, BCORL1, NFIX, TET1, NTSR1, KBTBD6, MAGED1, IGSF3, KDM4B, PCGF3, AGL, BZW2, CRY1, WDR47, CILK1, CHD9, GANAB, SLC37A1, CPSF6, OR2W3, ZXDC, SRD5A1, PKNOX1, KLHL1, SPTAN1, SMARCD1, TDG, CDON, MYO5B, FLRT2, MYLIP, SCAF8, NLN, ATF7IP, FRMPD3, DCAF7, PCDHAC1, FAM76B, MLLT11, WASF1, TSTD2, PTBP2, LETM1, CBLB, ST3GAL1, PCDHB15, NRAS, TSC1, TCAF1, USP42, ZNF607, KLHL14, UBA1, CHD8, PIK3C2B, ARID1B, ZNF2, KLHL8, PTPRO, PTGFRN, TTC17, ZBTB33, SETD2, RAP2B, SKIC3, ADAMTS3, RAPGEF1, PTPN9, MARK1, IBTK, EPHB1, STRIP1, CCDC184, SEMA3A, ADAM10, RNF145, NCK2, ZNF304, SRGAP2, TRO, CDKL2, SNIP1, CDK12, CCBE1, SF1, FAM13B, ZNF493, EML1, CRACD, TRA2B, KDM6A, COA7, TIGD3, NUP155, PHF13, RRAGC, SPIN4, SIAH3, PID1, ZNF398, ZFP1, IRS1, ERC1, CTPS1, VTA1, DYNC1H1, RALGPS1, MEX3B, CCNT2, MAP1B, SUCO, CALN1, WNT3, ZFP90, TMEM35A, NR2C2, RCOR3, SF3B1, VPS8, LCORL, CEP57, CRMP1, SDC1, ZNF268, HECTD3, FEZF2, ZNF644, XPO5, ZCCHC3, PNMA1, CRCP, UBR4, JADE1, MOSPD1, PUS7, ZNF678, STAU1, KIF2A, PCMTD2, NCOA3, RBMXL1, PPP2R1A, LMNB1, CHST15, PXYLP1, NPR3, PLCL2, KPNA5, KIT, ZNF605, NPY5R, MFHAS1, SLC35F2, SPATS2, MKRN1, TOP1, BBS1, TENM1, DEPDC1B, KDM4A, RAD17, ZBTB46, BMI1, ADAMTSL1, FGD4, KHSRP, CAPRIN1, DNMT1, BICD2, RSBN1, NOL8, THBS1, TRAPPC11, BEND3, KHDRBS3, CKAP4, MAPK8, CYP51A1, PIM1, ZNF708, SMARCAD1, NBAS, GTF3C2, ZNF711, PRKAR2A, URB1, TADA2A, NEUROD2, MGA, CDC7, EFNB3, MC5R, PRR12, BHLHE22, GRID2, GRIK2, NCAM1, CEP170, SCN3A, PSPC1, BLOC1S5, LCMT2, TTC13, EXT1, POMT1, OTUB2, CELSR3, TRIM35, ZNF510, ANKRD45, BRPF1, MINPP1, LMO7, H1-0, PPIL2, OSBPL11, ZC3H4, PCDHGC4, ZNF367, LRP8, MTUS2, TTC9, CSDE1, AP3M1, PCNX4, USP7, NSD3, LOX, ARSK, OGA, RAD21, TTC3, HERC1, ERGIC1, INPP5E, SRSF10, INHBA, CEP41, RBM15B, PCDHB11, PATL1, LRP12, RBM22, TAF2, AFF3, LRCH1, CPSF7, ZNF611, PKP2, PRUNE1, PTPRF, GLCCI1, SOCS6, MAGEE2, NIPBL, ZBTB10, ARL10, USP48, PPRC1, PRCC, GNG2, FAM161B, ARHGAP35, ZNF827, NSD2, BRD2, INCENP, ZDHHC18, MTMR3, TMEM43, EML4, SS18L1, DCAF5, NAV1, PRDM10, PCDHA3, RFWD3, ZNF425, PTEN, SLAIN2, LMO3, PAXBP1, DDB1, CSNK1G1, ZNF696, SMG8, ZNF490, EPHA5, BRD3, SAP130, LRRTM2, CCDC120, CCSER1, MOCS3, EIF4G2, DHX57, XRCC5, RBM24, TTC21B, ZBTB6, ERLIN1, SMS, NEUROD6, PLEKHA5, PHKB, DCLK3, GPR12, YME1L1, RUBCN, ARIH1, PDE7A, MANEAL, CREBBP, TXNDC5, KIAA0586, ABL2, OBI1, AMER3, SKIDA1, ZC2HC1A, HGSNAT, TRIM24, NOL4, ABCB10, CDRT4, TUT7, TOPORS, DSEL, DHX29, YTHDF1, THRAP3, PDS5A, MTHFD1L, EXOC7, SCYL2, ZC4H2, CTDSPL2, CDK13, ZNF48, LRRN2, NUP50, BIRC6, DHX8, SRGAP2B, RAB33B, KPNB1, KIAA1549, KLHDC8A, ELOVL6, ZNF468, R3HCC1L, NEXMIF, ANKLE2, ATMIN, ICE1, REV1, DCUN1D3, GLOD4, VEZT, NUP133, ZBTB35, AMER1, SLC35E2B, SLC25A17, UTP25, PSME4, SEC16A, PPP4R3A, NBEA, TBR1, TTI1, SLC7A6, TGFBRAP1, TUB, ZNF765, SRPK1, MIEF1, HCRTR2, CUL4A, CSTF2, FOXJ2, ZFYVE1, PLCXD2, DDX19A, LATS1, RAB8B, ZNF430, CNOT4, CASK, CELF1, EXT2, MAPK6, POLR1B, CHD3, JMJD1C, PCDHB10, ZNF737, DCP1B, ZNF12, XKR7, VCP, GRPEL2, SLC16A2, WDR5, ZNF28, NEDD4L, PCDHA1, REV3L, MEN1, FBXO38, BMPR1A, ZNF667, SRRM4, INSM1, IRGQ, TGS1, FHOD3, ZNF445, DPYSL2, ADGRL2, SMAP1, FBXL20, FOXO6, NCOA6, FSD1L, RAB10, KHDRBS1, SUFU, AKT3, SNRNP200, OGT, HMGCR, BYSL, XPR1, KLHL20, ZFPM2, TP53INP1, PM20D2, ZMYM2, SLIT1, TNPO1, PYGO1, EXOC1, ZSWIM5, PPIP5K2, ZC3H7A, PDXDC1, CCDC177, TNPO3, RNF40, TBC1D30, LIG1, USP19, CEP43, TERF2, CLASP1, NUP153, WDR48, CHAMP1, ZSWIM3, UBTF, VOPP1, TMEM63B, NFYA, N4BP2, SORCS1, ZMYND11, UBA6, MIER3, LONRF1, TENM4, NMT2, TUSC3, ACTR3, KLHL9, KHDRBS2, GTF2E1, TAF5L, NUFIP1, GSPT2, PLA2G15, RETREG3, IRF2BPL, TENT4A, SACS, B3GALT2, TMEM185A, TUBGCP3, CACNA1C, SCAPER, ZMYM4, EMSY, PBX1, AMBRA1, TPR, PROKR2, VEPH1, TOP3A, FAM120B, EFNB2, KIF26B, PCDHB3, SH3BP5, ZNF175, KDM3B, SAE1, ZBTB18, ZNF518B, BCL11A, TRIM27, TUBB, CHL1, THUMPD1, ZNRF1, DOP1B, RAPH1, DIAPH1, ZNF8, ARID2, PLAGL1, ZNF317, MYO16, CRK, C5orf24, CSMD2, LIG3, GCN1, ZNF41, U2SURP, CTTNBP2NL, EIF2AK3, PPFIA2, TSC22D2, TRMT9B, KDM1A, SLC25A51, DERL1, SEC24C, HTR7, ABCC10, ZNF654, MSL2, ARMCX5, XPO6, ISLR2, TMCC1, TMEM131, BZW1, ZMIZ1, RNF19A, UBR5, RIMOC1, CTCF, CNNM4, SPAST, SSH2, KCTD20, SYT4, LGALS8, ZNF45, PRKAR2B, STRN3, STRN4, ZFP62, ADNP, CABYR, SDK2, ZNF200, N4BP1, BCL7A, TMOD3, COG3, PRKDC, ZNF329, GALNT1, VLDLR, MLH3, ZZEF1, GLCE, HUNK, SRP72, MFAP3, TP53BP1, NEUROG2, ZNF91, DCLRE1B, ULK2, CEP120, CEBPG, CAND1, MBD5, NWD2, FAM117B, CFAP97, FIGNL1, PDZRN4, UBASH3B, NEUROD1, AKAP13, CLVS1, ZNF804A, GAREM1, RNF180, FUBP1, RPRD2, DHX15, HP1BP3, KBTBD2, HEATR5B, MED14, STT3B, NPAT, EPC2, BTAF1, PTPRU, ZNF286A, MAF, RB1, CCT5, PKIA, SLC22A23, RASAL2, RCOR1, ZNF362, TCF4, HPS3, ZNF282, FOXO3, PCF11, SYT14, HUWE1, BCLAF1, NR4A2, DHX33, MCM4, NR4A3, ADGRL3, SUPT16H, RFX7, SPHKAP, PHF6, ZNF764, XXYLT1, PTPN1, BACH2, ZNF292, TOP2B, ZNF624, SMARCA4, PCDHA4, ENOX1, ELAVL3, CCDC93, CYTH2, TMEFF1, PRKAB2, SIMC1, SYN3, DIS3, ZNF554, PPP2R5E, MATR3, USP20, CYP26A1, MEAF6, ZNF84, SATB2, ARK2C, AP1M1, OXSR1, ZNF441, FBXO11, ARB2A, ZNF318, RFC3, FNBP1L, WDR3, SUGP2, FYTTD1, UBN1, MPPED1, SNX12, PALM2AKAP2, SPINT1, CANT1, ZNF263, NCBP1, WDR36, CGGBP1, SLC19A2, GRM7, TUFT1, TAF5, MCM6, QSER1, PIK3R2, SLC8A3, CKAP5, DHX37, NETO2, ZC3H14, CLIP2, ANKRD44, MYT1L, TAF4, ZNF776, BRCC3, PRR3, CUL1, URB2, YWHAQ, PCDHA7, PACS1, DAPK1, RALGPS2, NECTIN3, PHF20, B3GNT5, COPG1, TRAF6, ACVR2B, PCDH11X, SLC7A3, KDM5B, NEU3, PGAP1, CORO2A, PBRM1, CCAR2, ZNF549, ANKRD50, ESCO1, SLC37A3, NPY1R, ELOA, FAM13A, SEC24D, DCAF12L2, PIK3CA, PAPOLG, PLEKHA8, ZNF248, PLXNA4, CDK5R1, CSNK2A1, DOC2B, HECTD2, ANKRD13B, CDK8, NHLH1, GRAMD4, ACTR8, DESI2, AP1AR, DYM, SLC8A1, TANC2, MDGA2, RPL7L1, NAV3, MBD1, ARPC5, TASOR2, ASB7, CKAP2, DAAM1, CHERP, RCOR2, LIPG, LPAR2, DISP2, AFDN, KIAA0319, SEMA3C, ANK2, ZSCAN12, TRIM36, MB21D2, ARID1A, ZNF202, UBE4B, PCDHB14, TP53I11, GID8, STAG1, NELL2, RNF2, ZFP64, EXOC4, MED13L, SBK1, SAMD10, DDX3X, SECISBP2, CUL7, TMEM169, PIP5K1A, HDAC4, NMBR, RUSC1, SCRT2, ZNF629, LRRC55, OPRK1, GPN1, CCNJ, PDCD11, EXOC5, CYRIA, ATXN10, FAT3, CPLANE1, LCOR, GLE1, SANBR, JRKL, SYT6, SOSTDC1, FAM81A, POLR3E, PRR14L, SH3RF3, ZNF496, CSE1L, MEAK7, YTHDC2, CSTF2T, ZNF180, AGTPBP1, DTX4, PRPF8, NPNT, PHF3, LEPROTL1, RRN3, HAPSTR1, ZKSCAN5, MEX3C, RPRD1B, AMIGO2, TXNRD1, ZNF33A, CCT6A, ZNF197, DAB1, KIF21B, KCTD12, SNAPC4, COX10, CUX2, REEP1, MACO1, MTMR1, PRP4K, ARSB, NUP205, RLF, RBM12B, SP4, PPAT, RRP1B, NEK1, ZBED4, AXIN2, ZNF134, ZNF570, UBTD2, ROBO2, PTP4A1, EFTUD2, VPS26B, SARM1, PPP1R14C, ZPR1, ICA1L, TCF20, HCN3, NUP62, ZNF614, CABLES2, TNKS2, RFX3, POLR1A, TLE3, PLAGL2, GPRIN1, C8orf48, MACROD2, GRK3, ABCC1, NAT10, ST6GAL1, TRIM67, C18orf54, L1CAM, SLC35F1, AFAP1, PANK3, PTPRS, TLK2, RBM12, RNF24, SOS1, CASP8AP2, PROSER1, DCAF1, PTDSS1, PCM1, MFN1, CHMP7, RHOV, GTF3C4, DDX6, PPP1R10, TRIM32, LRATD2, CACNA1E, USP22, ZNF746, ARHGAP33, RAD18, USP6NL, MTCL3, GPHN, ZNF407, EPHA6, L3MBTL3, PGD, HERC2, MBTD1, ZNF697, MAST2, NEMP1, SORD, USP34, BCL9, HNRNPA0, HMGN4, IL27RA, PCDHA13, CCNG2, NUP58, CNR1, STX6, BACH1, LRRC7, SVEP1, TUBB2A, ELFN2, PARP6, RTL10, STAM2, DGKD, KMT5B, PAK2, LDB1, YLPM1, KANSL1, EPHA7, TNKS, CCNF, UGGT1, B3GALT1, ZNF112, GUCY1A1, HS3ST5, ATXN7L1, ZNF772, KLHL23, STRBP, GRIK3, GSPT1, PANX1, TOX3, PARD6B, LRRN3, MTMR4, PRPF4, ZNF594, ZZZ3, MDGA1, MCM2, KDM5C, ZWILCH, CHML, JRK, DCC, LASP1, ARL8A, OCA2, PANK1, BASP1, HSF2, C8orf34, BICRAL, GFPT1, PCDHB2, ZNF239, RNF144A, MAP3K7, GPRIN3, TRIM46, CSNK1G3, ZNF595, SIRT1, STX3, PSMD11, INTS7, DBN1, UBE2O, ZNF543, DDX21, DNAJC14, NRG1, RELN, ZNF354C, CXADR, GRB2, ZBTB34, MCU, PPP2R3A, PDZRN3, SPIN3, IFT140, NUP43, SAMTOR, DOP1A, TENM2, ZSCAN25, GEMIN4, TCERG1, MARS2, RFLNA, KLF10, ZCCHC14, PFAS
Column: 12031_2015_641_MOESM9_ESM.xls-Sheet1-Module17

Genes (1330): NSD2, HCN3, ASXL1, SRPK1, TMEM74, VPS26B, FAM76B, ERLIN1, PCSK9, OPRK1, XPR1, TP53INP1, WNT3, COG3, AGPS, DICER1, RNF2, ATMIN, DGKD, MTF2, NBAS, MYO5B, PCDHB11, C8orf48, ZNF41, CHST15, MFAP3, ZMYND11, ZSWIM5, ZRANB1, MAGEF1, EPHB1, CNNM4, KDM1A, ZNF624, WNT9A, CTNND1, GATAD2B, AP1AR, CRNKL1, EXOC4, PLEKHA8, ARL4C, KHSRP, SYN3, ZNF304, KIF2A, TACC2, CDK13, GLCE, GRAMD4, LMNB1, ACTR3, BRD2, FOXO6, XPO1, DCAF7, RSBN1, ZSWIM4, ZCCHC14, ST6GAL1, SLAIN2, USP6NL, GCN1, ZNF200, RUNDC3B, KLF10, FUBP1, DOP1B, GTF3C4, FAM13B, ARSB, MLLT11, FAT3, CYP26A1, IL27RA, SAMD5, USP42, PROKR2, TTC13, DPF1, CYRIA, ZNF607, CSMD2, UBA6, HUWE1, PCDHB14, MB21D2, PFAS, FBXO38, ZNF175, CTR9, ZNF570, CKAP2, REV3L, GSPT2, GFPT1, ZFP62, TCAF1, PRKAB2, ZNF518B, INPP5E, PTPN1, TRIM24, TXNDC5, PCM1, MYO16, GALNT1, BRCC3, AMIGO2, ZZEF1, NUDT11, UBE3A, RAB10, CACNA1C, ENOX1, MED1, RUSC1, PELI1, ZFP90, SH3BP5, SLIT1, SLC35F2, KDM5C, THUMPD1, AFDN, FIGNL1, SF1, ZNF441, PHF6, CCNG2, RNF152, PARD6B, THBS1, KIF26B, OGA, PPFIA2, MARCHF4, STMN4, JAKMIP2, TMEM35A, LRP8, SETD1B, GBF1, ARID1A, SVEP1, ZBTB34, ZNF493, SLC22A23, CHAMP1, LRCH2, WDR26, ESCO1, ZNF611, SANBR, ROBO2, MAGEE2, ZNF317, YEATS2, ZC3H7A, RSPRY1, PPIL2, ZNF84, CTCF, AFAP1, ADAMTS3, RNF24, ACLY, ZNF549, CANT1, ZNF772, MCM2, SEC24A, ANKRD45, HMGCR, NECTIN3, SLC8A3, AFF2, FAM117B, ZNF354C, CYTH2, RRN3, GNE, PAPOLG, ZNF473, PBRM1, ZKSCAN2, MACROD2, LMO7, SMARCAD1, WDR48, N4BP2, PTGFRN, BTAF1, SNX4, STMN2, KCTD12, ZSCAN25, PRPF4, NCOA3, PGAP1, KBTBD6, ZNF91, TET1, DNMT1, KCTD20, NEMP1, TBC1D30, PCDHA1, PCDHA6, NPR3, SCAF8, MAP1B, BIVM, SSH2, NCAM1, DACT1, SECISBP2, GTF3C2, PEX13, FOXO3, PDIK1L, RFWD3, EPRS1, ARSK, ZNF280D, STRIP1, PANX1, PPP2R3A, CSNK1G3, LPCAT1, ZBTB35, UBE4B, PKP2, JMJD1C, CLIP2, SLC35C1, TBR1, MYT1L, GPR173, DEPDC1B, SS18L1, CUL1, TMCC1, USP19, SENP7, TRIO, TNPO3, LRRC55, AMER3, SP8, DDX21, NMBR, BASP1, RCOR3, MKRN1, ATAT1, NUP43, PIK3CA, DCAF1, DCP1B, SRP72, OXSR1, KLF8, NPNT, EML1, VCP, TRIM35, RETREG3, KLHL9, DBN1, SLC35E2B, ZNF614, WDR11, HCN4, EFNB3, TUBGCP3, CBLB, CHD1, NLN, TADA2B, PRKAR2A, HPS3, PATL1, ZNF197, PIK3CD, SCAPER, CORO1C, FRMD4A, DIP2C, ZNF605, PLAGL2, CAND1, SP4, TTC9, PM20D2, AFF3, SUCO, TLE4, ATXN10, GLE1, VOPP1, NSG1, NWD2, SPHKAP, SMAP1, ZNF362, CDRT4, EIF4ENIF1, MTUS2, AUTS2, SAMD10, ADAM10, CAPRIN1, DCLRE1B, MEAK7, SORCS1, FYTTD1, GPRIN1, UTP25, LRRN2, CEP170, ARL15, RBM12, RRAGC, ZNF148, ZNF33B, XRCC5, AHDC1, AMMECR1L, ADGRL2, ABCB10, POMT1, CCNJ, LGALSL, PCF11, MEX3C, CCNT2, CCNF, GRIK2, IBTK, ZBTB10, ZC3H4, ELAVL3, MIEF1, DCUN1D3, ELOA, WDR5, NRF1, DYNC1H1, NELL2, PLA2G15, DDB1, DDX6, ACVR2B, HERC2, KIAA0753, BMI1, NEUROG2, SRSF10, NUP50, PHF13, ZWILCH, RNF19A, MTMR4, PTEN, CELF1, RHOV, TPR, PPP1R10, BACH1, BLOC1S5, SYT6, MPP3, WASF1, SF3B3, RALGPS2, SAP130, ZNF75D, GRB2, C2CD5, LIPG, ZFP30, KDM4A, CUL7, BCL9, ZDHHC18, MEN1, SNX12, HSF2, SEC24B, EPCAM, ST3GAL1, ILF3, DCC, CRMP1, ASB7, RAPH1, ZMYM2, TUT7, TAF5L, NSD1, SEPTIN3, KLHL7, RCOR2, SAE1, EPC2, TOX3, CELSR3, DCAF5, RAD17, HCFC1, NPAT, DHX33, TSHZ3, KDM2A, C18orf54, NUP205, PHF3, SUGP2, ARHGAP35, ERGIC1, DUSP4, RAB2B, ANKLE2, SMARCA1, SEC24D, ZNF281, ZPR1, AP3M1, CSGALNACT2, DDX3X, PHF20, CHL1, PCDHA13, NPY1R, PTDSS1, LRRTM2, CPLANE1, SCYL2, ZMYM4, SF3B1, MACO1, KIAA1549, TTYH3, SEPTIN6, SLC67A2, STRN3, SOCS6, CACNA1E, ATF7IP, KIF3B, GLOD4, KLHL36, PLXNA4, POLR1A, TUBB, UBAP2L, DPYSL2, GRID2, AMBRA1, KLF7, MTMR1, TXNRD1, CASK, GPHN, SCN3A, NR4A2, POLR2B, BZW2, PLPPR5, OGT, RNF145, SPIRE2, SRGAP2B, CCDC120, NUP62, SPATS2, SLC19A2, MDGA2, SMARCC2, WDR47, DPYSL4, UGGT1, CHD8, MEX3B, RRP1B, DOP1A, COPG2, SEMA3A, EIF2AK3, PIM1, ZNF786, MTHFD1L, ABRAXAS2, ISOC1, ATXN7L1, LRATD2, SEZ6, RUBCN, RNF185, ZNF507, IPMK, LCORL, RGS17, TTI1, DHX8, AXIN2, NDC1, INSM1, NCOA6, TNRC18, AKAP13, KMT5B, USP7, MEAF6, CUL4A, ZNF594, NEK1, UBASH3B, NOL9, DNAJC18, GNAL, RNF144A, ZKSCAN5, EXOC1, SACS, PDCD11, ZMIZ1, HEATR1, CDON, ZFPM2, SMG7, ZNF778, ACTR8, PRR12, RAD18, PKIA, HLTF, MLLT3, SARM1, TNKS, DCTN4, VEZT, LASP1, FHOD3, PSMD11, VGLL4, TGS1, LIG1, OBI1, NUDT10, CLASP1, MEF2C, SCRT2, TANC2, PBX1, RUNX1T1, AGTPBP1, SETBP1, BBS1, SRC, TIAM2, KCTD7, YWHAQ, MED14, LPAR2, DCLK3, GTPBP3, B3GALT1, ZNF367, DROSHA, SEC16A, VPS8, ZNF641, PNMA1, ELP1, COA7, ZNF202, MCU, TRAPPC11, CNOT4, ZNF629, CPSF6, PCDHB2, RCOR1, SIN3A, RBM26, FAM110B, PCDHA7, STAG1, SYT14, TENM1, RB1, KANSL3, NUP58, NPY5R, PAN3, PLAGL1, IRF2BPL, MFN1, SRSF1, FNBP1L, ZNF689, ZNF749, ZFP64, GPN1, ZNF239, VLDLR, TGFBR1, UNC79, ZNF490, ERC1, ELFN2, TMEM108, KIAA0319, FAM120B, BCL9L, SLC25A17, SPINT1, INHBA, LMO3, ZNF764, LSM11, BICRAL, RAD21, SDK2, CAMSAP3, PUS7, FBXL20, MBD5, ZBTB26, PYGO1, SPECC1L, SMARCA4, ZNF436, CABYR, AKAP9, USP24, PCGF3, PRUNE1, MSL1, NEUROD2, SEC24C, UBTD2, JADE1, ZNF248, SCNN1G, KLHL1, FBXO11, KDM5B, PCDHGC4, HUNK, MARCHF7, GPR12, TENM2, MYLIP, UBR4, CHMP7, ZBTB46, FGF13, PCDH19, POMK, RBM12B, ZFTA, MTNAP1, SLC25A51, LRCH1, SYT4, EPC1, TOP2B, ZNF776, BCOR, ZNF28, CCDC93, ZBTB6, SOSTDC1, TRIM58, TNPO1, NEDD4L, UBR5, PIP5K1A, REV1, MATR3, CHML, BRD3, POLR2D, ZDHHC15, PRR14L, HGSNAT, KDM2B, NSG2, ZNF638, MTCL3, ZNF142, RPRD2, CASP8AP2, ZNF445, U2SURP, HECTD2, TRIM67, XKR4, PJA1, ZNF496, TLK2, BHLHE22, CEP41, RFX7, ISLR2, TP53BP1, DAB1, KIAA0408, GRIP2, FCHO2, SLC35F1, ABL2, ARL10, SIMC1, KCNK2, TNPO2, CCBE1, MCM6, IFT140, PANK1, RELN, DIS3, YLPM1, LRRC7, MPPED1, ZSWIM3, PLCXD2, R3HCC1L, NCK2, RPL7L1, NEU3, KDM3B, CSDE1, TAF2, DNAJC14, ZNF510, GAREM1, CSNK1G1, YME1L1, TOPBP1, XXYLT1, SDC1, ARPC5, B3GNT5, CEP120, FASN, EFNB2, PRCC, PDZRN3, PGD, ICE1, GTF2E1, DISP2, ZNF398, KIAA0586, SRD5A1, DAAM1, OCA2, TMEM131, ZNF512B, PPIP5K2, ZBTB18, VTA1, FASTKD5, GRM7, EMSY, ZNF263, LIN7C, ADNP, HEATR5B, KPNB1, BCORL1, ZSCAN12, TRIM46, ABCC1, ZNF268, FAM13A, GPR21, RNGTT, ANKRD44, JRKL, NCOA1, TOP1, FBXW2, YTHDC2, NR4A3, AKT3, BICD2, TENM4, SEMA3E, KHDRBS3, CORO2A, MBTD1, YTHDF2, SNIP1, EXT1, TMEFF1, PDE4D, ZFYVE1, PPP4R3A, MTMR3, BCL11A, HDAC4, RBM22, SLC16A2, INTS7, CHERP, SETD2, KPNA5, HECTD3, LRRN3, OTUB2, TRIM32, TUBB2A, KHDRBS2, SOS1, KDM4B, PTPRU, NETO2, WDR36, MATCAP1, SULF1, BIRC6, RUFY2, FOXP1, KIT, NRAS, CDHR3, CTTNBP2, TRAF6, ABCC10, KANSL1, PLCL2, SP3, RTL6, DCAF12L2, GLCCI1, ZNF48, PCNX4, LEPROTL1, PPP2R5E, CKAP4, AP1M1, EXOC2, BCLAF1, N4BP1, EXOC7, CNOT6, PARP6, HTR1A, PDZRN4, MANEAL, QRICH1, GPRIN2, MARK1, CDC7, TRIM36, SKIDA1, NEXMIF, SPIN4, TCERG1, ANKRD13B, PDXDC1, PRDM10, ARID2, SMS, KLF6, COPG1, TRIP13, BACH2, RCAN3, RALGPS1, CILK1, ZDHHC13, BZW1, PTCH2, NKAIN1, SBK1, AMER1, ZNF714, MORC3, BEND3, UBA1, ARL8A, ZNF134, PCDHA2, HSDL1, NALF2, CUX2, SPAST, FOXJ2, ZNF697, FSD1L, PAK2, LONRF1, MLH3, HCRTR2, GANAB, OSBPL11, ZNF12, SOBP, LSG1, RNF34, ZC3H14, UBN1, CCDC117, WNK3, PTPRS, RFX3, SLC41A2, GUCY1A1, NAV3, NCOA5, MED13L, CYP51A1, SMCHD1, TTC21B, DOK4, FAM222B, AGL, CAMSAP1, INCENP, PIK3R2, MOSPD1, ZNF554, FEZF2, SIRT1, STRN4, SKIC3, TUB, ZNF180, NUP155, PPP1R14C, RAP2B, TRIM27, IRGQ, YTHDF1, TCF20, RNF180, MINPP1, CSE1L, RNF40, CCT6A, ZNF827, SLC7A3, FSCN1, EPHA5, USP48, TP53I11, ZC4H2, SRRM4, LSM14B, ZNF286A, ZFP28, TDP1, PTPRO, EPHA6, PLEKHA5, RAB33B, NFIX, MED24, MC5R, NOL4, ZNF282, MAPK8, PTBP2, DTX4, CTTNBP2NL, NAV1, MOCS3, MSL2, LDB1, IRS1, ULK2, GNB1, PRPF8, NHLH1, ADGRL3, PSPC1, ZNF708, ZNF623, GPRIN3, PYGO2, RBM24, ZNF804A, SAMTOR, ARMCX5, CEP97, CRCP, ZNF112, KIDINS220, CLMP, SPIRE1, SLC8A1, TMEM169, USP20, DIAPH1, ZNF746, NFX1, GRK3, TSC22D2, IKZF4, BCL7A, MGA, ZBTB33, BRPF1, CGGBP1, MED26, ZC2HC1A, NUFIP1, GRPEL2, ZNF543, RIMOC1, SNRNP200, TDG, CDK5R1, KDM6A, RTL10, NIPSNAP1, SLC37A1, CREBBP, ARID1B, UBXN2B, ALS2, TMOD3, CSTF2T, ZBTB2, TAF5, KLHL20, MED13, CCAR2, ZNF407, CALN1, SORD, NIPBL, NBEA, PTPRF, SMG8, DHX15, MBD1, STX7, PHKB, ZNF430, ZBTB39, CSNK2A1, ACBD3, CCDC184, ZBED4, NOL8, EML4, PRR3, SH3RF3, USP34, MAP3K4, LCMT2, CDKL2, FAM220A, ZZZ3, APC2, CNOT1, NAT10, ZNF765, NR2C2, NCBP1, RAB8B, WDR3, RFC3, UBE2O, SMPD3, TIGD3, TSC1, TOPORS, CRY1, POLR1B, RAB3D, ZNF704, TGFBRAP1, PXYLP1, PLPPR3, ZNF329, LOX, SEC31A, STAU1, MAST2, XPO5, MAPK6, KIF21B, ZNF512, RAPGEF1, NOVA2, TSTD2, CCSER1, ICA1L, POLR3E, DDX19A, SF3A3, SIAH3, ARK2C, ANKRD50, PDS5A, PCDHA4, PPAT, RESF1, LRP12, MMP24, BHLHA15, PCDHB3, PCDHB10, KLHDC8A, MATCAP2, FGD4, MCM4, ADAMTSL1, STRBP, DSEL, ATP11C, C5orf24, SMAD4, NUP153, FUCA1, TNKS2, PPRC1, USP10, NFYA, PDE7A, ELOVL6, HMGN4, KBTBD7, EDC4, GSPT1, EPHA7, H1-0, ZNF425, ZNRF1, IPO9, IGSF3, CHD3, QSER1, PIK3C2B, DHX37, INA, TET3, TTC17, ZNF678, CEP43, CABLES2, CNR1, CTPS1, CHD9, USP22, RNF214, C8orf34, PTP4A1, TRA2B, GPAT4, URB1, HERC1, NUP133, TRIB2, MAML3, RUFY3, CXADR, PCDHB15, USP47, B3GALT2, NSD3, TLE3, STAM2, L3MBTL3, HP1BP3, ZNF45, DHX29, GLRA2, KLHL8, PACS1, GRIK3, DAPK1, TENT4A, MAP3K7, CCND2, PPP2R1A, CKAP5, BMPR1A, CEBPG, ZXDC, CRK, CPSF7, RLF, STX3, VEPH1, TUFT1, ZNF33A, TOP3A, HNRNPA0, EXT2, PLPP6, DERL1, TTC3, HAPSTR1, NAV2, TUSC3, KLHL14, BYSL, SPTAN1, WDHD1, SATB2, ARHGAP33, MAGED1, PSME4, CDK12, ZNF654, NEUROD6, RASAL2, CSNK2A2, RBMXL1, SNAPC4, PRKAR2B, DESI2, NMT2, SUPT16H, ZNF667, TERF2, NRG1, GTF3C1, STX6, LIG3, NEUROD1, PCMTD2, PAPSS1, ZNF318, EXOC5, LETM1, JRK, OR2W3, EFTUD2, ZMYM3, RPRM, TMEM213, PROSER1, FAM161B, PAXBP1, COX10, TPP2, ZNF468, KHDRBS1, PAPPA2, ANK2, ZNF506, WDCP, ZNF791, PCDH11X, GNG2, FAM81A, CLVS1, GID8, RAB35, PIK3R3, MIER3, SPIN3, L1CAM, EIF4G2, RSPO3, TRPC4, TMEM63B, TCF4, SLC39A6, PRRT4, URB2, SMARCD1, SLC37A3, UBTF, STT3B, CDK8, NTSR1, RRM1, FLRT2, RPRD1B, THRAP3, PTPN9, GGA3, PRP4K, CRACD, DYM, HTR7, TRO, CDH2, LGALS8, LATS1, PKNOX1, CCT5, ZNF292, SLC7A6, TAF4, CTDSPL2, FRMPD3, CFAP97, ARB2A, MAF, GEMIN4, CEP57, PANK3, GLYR1, PWWP2A, ARIH1, ZNF696, ZNF644, TASOR2, MDGA1, TET2, SEMA3C, TMEM43, KBTBD2, SUFU, ZFP1, EHBP1, REEP1, CSNK1A1, CSTF2, PID1, FLVCR1, DHX57, ZNF711, GPR153, XPO6, MFHAS1, RAB39A
Column: 12031_2015_641_MOESM9_ESM.xls-Sheet1-Unnamed_34

Genes (452): KCNH8, RPS6KA1, C1orf141, ADAMTS1, SASH1, MTMR10, MSN, HERPUD2, STAT5B, TGM3, SPATA13, BCL2L2, TRPS1, LGI3, LARS2, C14orf180, TRIM62, NDE1, PRIMA1, FOXO1, SLC6A9, DACT2, TMTC2, VWA3A, CDH20, TCHP, ALAD, GM2A, DNAI3, LDLR, MAP4, ACTN4, AHNAK, ATP2A3, MYO1C, CNDP2, JAK1, TTLL11, MYORG, SYTL1, TBC1D9B, CCDC170, CCDC47, KIF5B, NPC1, FAM120A, PODXL, VCL, SYNE1, AKAP12, ITPRID2, FAT1, C10orf105, ANGEL1, PRR35, LPCAT2, NOG, SPATA18, GATAD1, ZBTB20, EEPD1, CYP4V2, SLC25A13, GPC4, DENND11, KCNN3, THBS2, ZNF516, ATP4B, FAM81B, ZNF664, ADGRV1, RFX2, TRIM59, AASS, SAMD4B, MCC, RIN2, PACSIN2, PHLPP1, REST, CA3, ABCG1, CLIC4, DST, SALL3, AVP, KIF13B, CGNL1, RPA1, CLCNKA, COBL, SLCO3A1, CFAP184, FNBP1, CFAP107, TMEM132C, SPART, TLN1, ST18, NTN1, PROX1, MYO1E, RSPO4, SYNM, SAMD4A, SLC39A11, SGK3, RNF213, EBF1, CLIC6, PAQR8, ZNF521, DNAAF8, FKBP15, SEC14L5, KCNA5, AGPAT3, EGFR, CFAP161, CD46, CABLES1, ASAP3, APLP2, GUCD1, SDHA, TAPBP, CLN8, CST6, DNAAF3, DNMBP, FBXL7, PREX1, USP54, OGDH, ABCA8, MORC4, RFFL, ZNF488, VPS52, NOAZFP, SLC46A1, GOLIM4, EPN2, TJP1, CIMIP2C, EYA1, GOLGA3, HEATR5A, NFS1, KDM4C, PAN2, NOTCH3, PDK4, OTUD7B, CFAP144, POFUT2, FAM222A, DNAAF1, LITAF, INPPL1, LTBP1, ZDHHC9, YAP1, SYT11, ITPRIP, SLC6A6, SAXO4, JAG1, CAPSL, MYH9, ST6GALNAC3, AMOT, GORASP1, ARHGEF10, GZF1, DRC11, TEKT1, TPP1, ZBED3, PDE8A, PPFIA1, MAP2K3, PLEKHH1, SP2, ALDH5A1, ITGB1, ERBIN, NCSTN, AKNA, TBL1X, ANTXR1, TTC29, GLB1L, CIBAR2, LRRC18, B4GALT1, FKBP9, TCP11L2, B3GALNT2, COL4A5, CAST, OTOF, NPFFR1, WHRN, ZFP36L1, SEC14L1, SMAD7, TMEM214, TSHZ1, F11R, ANKRD11, ADAMTS18, AEBP1, MRC2, TMEM184B, ZNF592, STAT3, LRIG1, CRB2, JAKMIP3, ZNF621, TGFBR3, SGMS1, SLC22A5, IGSF11, LRBA, FICD, DLL4, VSTM4, NBR1, STC2, NOTCH1, PLCE1, DNAH9, PLEKHG1, HOXB2, TANC1, KIAA0319L, PTPRM, LRRC46, ZFP36L2, CYB561A3, PDPR, HNRNPUL2, AQP3, CFAP73, AEBP2, C1orf198, SYNDIG1L, C1orf226, ARHGAP23, FAM53B, P2RY1, WIPF1, CIMIP2B, PLXDC2, SEMA6A, USP4, HPD, SH3BP4, CEP104, MPDZ, ATP9B, DPAGT1, PURA, DTNA, TSPAN9, PALLD, ATP11A, PRDM16, ESYT1, IQGAP1, GOLGA2, SLC12A7, CYTH1, FBP2, HIPK2, SLC2A12, ARHGAP19, FOXJ1, RHOU, ASB1, AMER2, FLNA, DENND5A, ST6GALNAC2, LATS2, FOLR1, MFRP, ANKRD40, ANO6, ERLIN2, PTPRE, NCAPD2, PSEN1, STON2, FAM111A, GALNT7, KISS1R, TRIM9, SCML1, LRP1, RASA3, IGSF9B, HOXB3, PATJ, TECPR2, CCNE2, LDLRAD3, PPARD, CPPED1, UNC5B, WDR81, AHCYL1, RHOBTB3, LINGO4, CHST6, PAX2, C7orf57, GFPT2, RMDN3, MINK1, ABLIM3, PBX2, ZNFX1, FAM114A1, CP, ADARB2, BRCA1, MAP3K19, PFKM, FLNB, FAM216B, PAIP2B, DNAAF6, FHAD1, SCNN1A, CFAP65, MYLK, SUN2, SETD3, CATIP, NEK7, LRRC8A, VWA5B1, NUMB, MAML2, ZFAND4, IGF2R, DDX42, PDGFRB, SLAIN1, PRR5L, PARP4, SLC15A4, MTURN, KLK8, PALD1, WDR49, ZFHX3, MTAP, MANBA, IL5RA, SLC41A1, ATXN1L, NDST1, TMEM255A, MYO10, TBC1D2B, CDHR5, PRR29, ACTMAP, HEG1, ANKS6, DYNLT5, MCM3, PKD2, DRD2, CFAP45, DNAI1, KIF13A, DLC1, KCNJ10, JAM3, SUPT6H, OSBPL2, GPBP1L1, STX16, VEGFA, EPB41L2, ADAM9, DRC1, IFFO2, TBC1D20, CTNNA3, GPM6B, RHOQ, CRYBG3, S1PR3, RETSAT, TMEM123, SALL1, NOTCH2, NDRG1, SPECC1, BMS1, ZFHX4, FILIP1L, SERPINB9, SLC7A5, SIDT2, NOS1, NEK9, DRC7, ZHX3, CNGA4, MYH11, LRIG3, EPM2A, OXT, LAMP1, MYO18A, CFAP52, GPR75, MIDEAS, TEAD1, ABAT, TRAK2, EFCAB12, DUSP16, FAM180B, ECE1, CRTC3, CNKSR3, XPC, DSE, TTR, FLNC, TNXB, LCP1, SYT9, NOM1, GAB2, RGS5, HSPG2, CTNNA1, DOCK1, ENGASE, PIK3C2A, ZNF536, UNC119B
Column: 12031_2015_641_MOESM9_ESM.xls-Sheet1-Module18

Paper: PMC4644211 (part 7 of 11)
